Source: Rummagene, which extracts columns of genes from supplementary tables. Genes are given as human symbols even where the study used another organism, and not in the table's order.

Genes (6): CD4, CD8A, FOXP3, IGFBP1, IL10, IL6
Column: mmc3.docx-0-Unnamed_0; mmc3.docx-1-Unnamed_0
Caption: Multimedia component 3

Paper: PMC8474679
